Source: Rummagene, which extracts columns of genes from supplementary tables. Genes are given as human symbols even where the study used another organism, and not in the table's order.

Genes (20): ABCB1, ABCC1, ABCC2, ABCC4, ABCG2, ADORA2A, ATIC, CCND1, FPGS, GGH, GSTP1, MTHFD1, MTHFR, MTR, MTRR, NOS3, SLC19A1, SLC28A2, SLCO1B1, TYMS
Column: DataSheet1.docx-0-Gene

Paper: PMC12358356
